Source: Rummagene, which extracts columns of genes from supplementary tables. Genes are given as human symbols even where the study used another organism, and not in the table's order.

Genes (5): CD40, CD80, CD81, CD86, XCR1
Column: 41467_2025_63559_MOESM9_ESM.xlsx-Fig_3_D-MFI

Genes (6): CD40, CD80, CD81, CD86, ITGAE, TREM1
Column: 41467_2025_63559_MOESM9_ESM.xlsx-Fig_3_I-MFI

Paper: PMC12405583
